Gene lists read by software from the paper's tables and supplementary files (Rummagene). Names were converted to human gene symbols, whatever the organism studied; row order is not kept.

Genes (7): TSNARE1 IL6 TRANK1 DPYD ZNF804A TCF4 ERCC4
Column: FEB4-9-1705-s001.docx-2-Antigen
Caption: in which six linear peptide antigens of interest were selected for this study (Table **S1**)  Table S1. Sequences of peptide antigens derived from target proteins tested. Table S2. Shapiro‐Wilk test for a normal distribution of plasma IgG levels. Table S3. Coefficient of variation (CV) for each antibody test with QC sample  Click here for additional data file

Genes (6): TSNARE1 TRANK1 ZNF804A DPYD TCF4 ERCC4
Column: FEB4-9-1705.nxml--Antigen
Caption: increase in plasma IgG levels between the patient group and the control group (Table **1**)  Analysis of circulating IgG against individual antigens testedTSNARE1MaleFemaleBothZNF804ATRANK1DPYDTCF4CD25ERCC4

Paper: PMC6768289
